Source: Rummagene, which extracts columns of genes from supplementary tables. Genes are given as human symbols even where the study used another organism, and not in the table's order.

Genes (12): CROCC B9D1 ASAP3 DHX36 CFL1 USP21 RASSF1 ZBTB7A DND1 ARRDC1 PMS1 TOP2A
Column: 13148_2025_Article_1951.nxml-Table_2-Gene

Genes (10): TOP2A DND1 RASSF1 B9D1 ARRDC1 CROCC USP21 DHX36 PMS1 CFL1
Column: 13148_2025_1951_MOESM1_ESM.xlsx-Regulatory_Elements-Unnamed_1

Genes (8): SAAL1 PMS1 CORO1B ETHE1 COX15 CFL1 SORD BBC3
Column: 13148_2025_1951_MOESM1_ESM.xlsx-Food_and_Aeroallergens-Unnamed_1

Genes (71): EPHA6 RCAN2 ATP11A DESI1 LRRC25 TEX29 TSHZ2 RAB31 GPCPD1 FBXL18 MCUB SEMA4D RAPGEF1 ADARB2 TLR2 ARHGEF7 CTNNA3 DOCK1 BANK1 TACR3 RAPGEF6 KIF12 CATSPERE SLC9B2 DESI2 ANKRD30B SEM1 ZFP64 ANK2 DNAH11 FOXP1 PAPSS1 RIOX2 RAD50 DLX5 ZNF365 MAD1L1 NDUFV2 ZNF804B RUFY4 FBN2 POMT1 UBE2E2 CFAP46 CAMK2D NTM COL25A1 DKK2 FSTL4 ALPK2 PPP1R12A PLD5 TNRC6A TWSG1 HINT1 SAMD12 THUMPD2 FHIT TAFA1 PDGFC YES1 TRPC6 FANK1 PTPRT UMAD1 PDZD2 SGMS2 HMGB1 KASH5 PRRC2B CXXC4
Column: 13148_2025_1951_MOESM1_ESM.xlsx-Results_mQTLtrans-Unnamed_1

Genes (5): RASSF1 ARRDC1 CROCC CFL1 USP21
Column: 13148_2025_1951_MOESM1_ESM.xlsx-Results_mQTLtrans-Unnamed_3

Paper: PMC12359973
